Paper: PMC6712819
Source: Rummagene, which extracts columns of genes from supplementary tables. Genes are given as human symbols even where the study used another organism, and not in the table's order.

Column: 12885_2019_6037_MOESM1_ESM.docx-4-Target_genes
Caption: The miRNA specific primers were designed by Oligo 7.0 and listed in Additional file **1**  Table S1. The dysregulated (down-regulated) miRNAs in the NPC samples with the cutoff criteria of P < 0.01 and |fold change| > 2. Table S2. Putative target genes of the dysregulated miRNAs in the saliva samples of NPC patients. Table S3. The enriched Gene Ontology (GO) terms in molecular function (MF), biological process (BP) and cellular component (CC) categories for target genes of all the 12 differentially expressed miRNAs. FDR: false discovery rate. Table S4. The top ten enriched pathways for target genes of all the 12 differentially expressed miRNAs. Table S5. The target genes with degrees not less than five in the protein-protein interaction network. Table S6. Sequences of RT primer, and PCR primers used for quantitative real-time PCR (qRT-PCR). Table S7. Detail information of protein-protein interactions from the Search Tool for the Retrieval of interacting Genes database (STRING) online. Figure S1. Validation of the miRNA expression (miR-937-5p, miR-650, miR-3612, miR-4478, miR-4259, miR-3714, miR-4730, miR-1203, miR-30b-3p, miR-1321, miR-1202, and miR-575) by qRT-PCR in 22 patients and 25 healthy controls. Figure S2. ROC curves of the diagnostic potential of the 12 individual salivary miRNAs (has-miR-30b-3p, has-miR-575, has-miR-650, has-miR-937-5p, has-miR-1202, has-miR-1203, has-miR-1321, has-miR-3612, has-miR-3714, has-miR-4259, has-miR-4478, and has-miR-4730) in discrimination between NPC patients and healthy controls. The AUC values ranged from 0.764 to 0.883, respectively. Figure S3. Diagnostic miRNA expressions were classified into 3 different patterns based on various clinical stages. (DOCX 1214 kb)
Genes (36): ACTB, ACTG1, APAF1, ATF6, CALR, CASP8, CCNB1, CCND1, CCND3, CKS1B, CYCS, DFFA, DNAJA1, EIF2AK2, HSP90B1, HSPA1B, HSPA4L, IKBKG, JUN, KPNA2, MAX, MSN, NME1-NME2, NME2, PDGFRA, POLR2F, POLR2J3, POLR3D, POLR3K, PRIM1, RAC1, RRM2, SMAD2, TP53, UMPS, XIAP

Column: 12885_2019_6037_MOESM1_ESM.docx-6-node1
Genes (48): ACTB, ACTG1, ADAR, APAF1, ATF6, ATXN3, CALR, CASP8, CCNB1, CCND3, CIITA, CKS1B, CYCS, DFFA, DFFB, DNAJA1, HNRNPUL1, HSP90B1, HSPA1B, HSPA2, HSPA4L, IKBKG, IRAK4, ITGB3, JUN, KPNA2, MAX, MSN, NEDD4L, NME1-NME2, NME2, PARD6B, PDGFRA, POLR2F, POLR2J3, POLR3D, POLR3K, PPM1D, PRIM1, RAC1, RRM2, SMAD2, STAT2, TP53, TUBB2A, UMPS, VPS36, XIAP

Column: 12885_2019_6037_MOESM1_ESM.docx-6-node2
Genes (44): ACTB, ACTG1, ATF6, CALR, CASP8, CCNB1, CCND1, CKS1B, CLEC7A, CYCS, DFFA, DFFB, DHODH, DNAJA1, EIF2AK2, HNRNPUL1, HSP90B1, HSPA1B, HSPA2, HSPA4L, IKBKG, ITGB3, JUN, KPNA2, MAX, NME1-NME2, NME2, PDGFRA, POLD3, POLR2J3, POLR3D, POLR3K, PPM1D, PRIM1, RAC1, RRM2, SESN2, SMAD2, STAT2, TP53, TSG101, UMPS, VPS36, XIAP
